Paper: PMC13538481
Gene lists read by software from the paper's tables and supplementary files (Rummagene). Names were converted to human gene symbols, whatever the organism studied; row order is not kept.

Column: v1.xml-Table_4-Independent_variables
Genes (75): AAK1, ALOX15B, AMD1, ANXA11, ARHGDIB, BAD, BANK1, BIRC5, BUD31, CASP10, CHEK2, CSNK1G2, CT47A1, CTNNB1, CXCR2, DCDC2, DDB1, DMPK, DNAJA2, DUSP4, ERG, EXOSC8, FMNL2, FOXN2, GAGE2C, GMPS, GSTT1, GTF2B, HAGHL, HES6, HIPK4, HMGB2, HRAS, HTATIP2, IFT54, LAD1, LAMTOR3, LASP1, MAPK6, MAPKAPK3, MASTL, MED24, MTMR2, MUSK, NFE2, NHLH1, NR6A1, NRIP1, PAK6, PCGF2, PHLDA2, PIP5K1B, PPP3CA, PPP4R1, PRDX6, PRKACA, PRKCH, RAN, RBM46, RPS6KB1, S100A6, SMARCD1, SOX2, STUB1, SYK, TCEAL1, THRB, TLK1, TNK2, TOLLIP, TSSK1B, TWF2, VAV1, VPS45, ZMAT2

Column: v1.xml-Table_5-Independent_variables
Genes (8): DDX43, NFATC4, PAK6, PDGFB, PPP3CA, PRKD3, SPANXN4, ZSCAN18
